Paper: PMC3596122
Gene lists read by software from the paper's tables and supplementary files (Rummagene). Names were converted to human gene symbols, whatever the organism studied; row order is not kept.

Column: ott-6-183.pdf-0-Gene
Genes (20): PTK7, EPHB3, EPHB1, IGF1R, ERBB2, DDR1, EPHB2, TP53RK, MST1R, EPHA1, FRK, ERBB3, PLK4, STYK1, MERTK, CSK, TNK1, EGFR, PTK6, EPHA4
